Source: Rummagene, which extracts columns of genes from supplementary tables. Genes are given as human symbols even where the study used another organism, and not in the table's order.

Genes (9): DYRK1A, LPAR3, NLK, NRIP1, PHIP, RHOBTB3, RNF216, SHQ1, ZNF236
Column: GR2022-1415140.nxml--Gene_symbol
Caption: The basic information of the 9 circRNAs in the ceRNA subnetwork are listed in **Table 2**  The basic information of the 9 circRNAs in the ceRNA subnetworkPHIPLPAR3NRIP1SHQ1NLKRHOBTB3RNF216DYRK1AZNF236

Paper: PMC9308555
